Gene lists read by software from the paper's tables and supplementary files (Rummagene). Names were converted to human gene symbols, whatever the organism studied; row order is not kept.

Genes (7): CDC20, COL5A2, FMO5, TGM3, OR51E2, PTGDS, HMGCS2
Column: fonc-11-583083.nxml--Genes
Caption: COL5A2 were prominently associated with the risk of PCa recurrence ( Figure 2B , **Table 2**)  The seven genes of the RFS prediction modelOR51E2PTGDSHMGCS2TGM3FMO5COL5A2CDC20

Paper: PMC8012814
